Paper: PMC10259477 (part 5 of 5)
Gene lists read by software from the paper's tables and supplementary files (Rummagene). Names were converted to human gene symbols, whatever the organism studied; row order is not kept.

Column: elife-85970-supp3.xlsx-Area_X-Unnamed_105; elife-85970-supp4.xlsx-Area_X-Unnamed_105
Genes (146): ACYP1, ADD2, AIFM1, ANAPC11, APOA1, APPL1, ARPC2, B3GALT5, BBX, BRD9, BSDC1, CACNB3, CACYBP, CAD, CADPS, CCDC127, CEBPZ, CERT1, CFAP36, CFTR, CHRNA4, CKS2, CLDN11, CLINT1, CLN5, CNKSR2, CNST, COMMD2, CPLX2, CRTC1, DCTN1, DDRGK1, DDX23, DGKK, DYNC1H1, EGF, EXOC6, FAM107A, FLRT2, FXR1, GABARAP, HIGD2A, HMGB1, HNRNPUL2, ICE1, IL23A, KLC1, KLHDC10, LAMTOR2, LAMTOR5, LPGAT1, LPIN2, LRRC4C, LRRC57, LSM8, MAGI1, MAN1A2, MFGE8, MGP, MGST3, MICU1, MRPL17, MRPS21, MTERF2, MTUS2, MYO18A, MYT1L, NARS2, NBR1, NCDN, NDUFA11, NELL2, NEMF, NPTN, NPY, NRBP2, NRDE2, NRGN, NRIP1, NUB1, PDCL, PENK, PFDN5, PFN1, POLD4, PPP1R2, PPP2R2D, PRDM2, PREP, PRKCB, PRR7, PSMD1, PSMG3, PTPRN2, RAPGEF6, REC114, RNF208, RPL28, RPL30, RPL36, RPL36A, RPS10, RPS15, RPS17, RPS28, RPS29, RSRC2, RTN3, S100B, SCN8A, SEC61G, SLC25A11, SLC25A44, SLC6A9, SLC7A14, SLC9A8, SNRPE, SNRPG, SPAG9, SPRED1, SRSF4, STAG2, STARD7, TFAM, TIMM13, TIMM44, TMED7, TMEM127, TMEM258, TMSB15B, TMSB4X, TMUB1, TNFRSF21, TOM1, TOMM7, TSC22D3, TTLL7, TUBA4A, UBE2QL1, UFC1, UNC13A, VPS45, VSTM2L, WDR20, ZCCHC17, ZMYND8

Column: elife-85970-supp3.xlsx-Area_X-Unnamed_106; elife-85970-supp4.xlsx-Area_X-Unnamed_106
Genes (312): AAMP, ACOX1, ACP1, ADAP1, ADD2, AIFM1, AKAP13, ANAPC11, ANO4, ANP32A, APOA1, APPL1, AQP1, ARHGEF7, ARPC1A, ARPC2, ATRNL1, B3GALT5, BBX, BCAS3, BEND6, BRD9, BRK1, BSDC1, BTBD9, CAB39L, CACNB3, CACYBP, CAD, CADPS, CAMKMT, CBX7, CCDC127, CCDC88A, CDK6, CDKL5, CERT1, CFAP36, CFTR, CHD9, CHRNA4, CHSY3, CKS2, CLINT1, CLN5, CLPTM1, CNKSR2, CNST, COMMD2, CORT, CPLX2, CRTC1, CSNK1E, CTXN1, DAZAP1, DBR1, DCTN1, DDRGK1, DDX23, DGKH, DGKI, DGKK, DMXL1, DOCK7, DOK5, DST, DYNC1H1, ECE2, EGF, EIF1AD, EIF2B5, EIF4G1, ELK4, EMC2, EMC4, EML6, ENPP2, EPB41L2, EXOC6, EXOSC5, FAM107A, FAM131A, FAM20B, FAM217B, FAM43A, FAT1, FBXO34, FKBP11, FKBP8, FLRT2, FMC1, FXR1, GAB3, GABARAP, GADD45B, GALNT13, GFRA1, GIT1, GPHN, GPRIN1, GUCY1A2, HECTD1, HELZ, HIGD2A, HMGB1, HMGN5, HNRNPUL2, HSP90B1, HYAL3, HYPK, IAPP, ICE1, IDH3B, IL23A, IPO13, IRF2BP2, JTB, KAT7, KLC1, KLHDC10, LAMTOR2, LAMTOR5, LARGE1, LCOR, LGI2, LHFPL6, LPIN2, LRRC4B, LRRC4C, LRRC57, LRRTM2, LSM8, LTBP2, MAGI1, MAN1A2, MAN1C1, MAP1S, MAPK11, MATCAP1, MCUB, MESD, MFAP4, MFGE8, MGP, MGST3, MICOS13, MICU1, MRPL17, MRPS21, MRPS6, MRTFA, MTA3, MTERF2, MTFP1, MTM1, MTPN, MTUS2, MUL1, MYO16, MYO18A, MYT1L, NBEA, NBR1, NDUFA11, NDUFA5, NELL2, NEMF, NFASC, NPLOC4, NPTN, NPTX1, NPY, NR1H3, NRBP1, NRBP2, NRDE2, NRGN, NRIP1, NUB1, NVL, OSBPL2, OSGEP, PALM, PBX1, PCDH15, PCGF1, PDCL, PENK, PFDN5, PFN1, PHF24, PITPNA, PLAC8, PLXNA1, PNMT, PNRC1, PODXL, POLD4, PPIL1, PPP1R16B, PPP1R2, PPP2R2D, PRDM2, PREP, PRKCB, PRKDC, PRR7, PSMD1, PSMG3, PTPRN2, PTPRT, QDPR, RAPGEF6, REC114, RFLNA, RGS7, RHBDL3, RIMS4, RNF208, ROPN1L, RPGRIP1L, RPL28, RPL30, RPL36, RPL36A, RPS10, RPS11, RPS15, RPS17, RPS21, RPS28, RPS29, RPTOR, RSRC2, RTN3, RUNDC1, RUNDC3A, RUSC1, RXRB, S100B, SCN2B, SCN8A, SEC61G, SEPTIN8, SEZ6, SHANK2, SKAP2, SLC25A11, SLC25A22, SLC25A32, SLC25A44, SLC30A9, SLC38A8, SLC5A6, SLC6A9, SLC9A8, SMIM20, SNRNP200, SNRPB2, SNRPE, SNRPG, SNTG1, SNX13, SOS2, SP4, SPAG9, SPRED1, SRSF4, SRSF5, SS18L2, STAG2, STARD7, STAT3, SV2A, SVBP, TECPR1, TFAM, TIMM10, TIMM13, TIMM44, TIMM9, TMED7, TMEM127, TMEM258, TMUB1, TOMM7, TRMT11, TSC22D3, TSSC4, TTLL7, TUBA4A, TUT4, TXLNG, TYR, UBE2QL1, UFC1, UNC13A, UQCC5, VAMP8, VASH1, VPS13C, VPS41, VPS45, VSTM2L, WDR20, WDR83OS, YPEL5, ZBTB38, ZCCHC17, ZEB2, ZMIZ2, ZMYND8

Column: elife-85970-supp3.xlsx-Area_X-Unnamed_107; elife-85970-supp4.xlsx-Area_X-Unnamed_107
Genes (104): ADAM10, ADRA2C, AGRN, AP3S2, ARHGEF7, ARPC1A, AUTS2, BCAS3, BSG, BTG1, CAB39L, CAMKMT, CCDC88A, CCND2, CCNY, CDKL5, CREM, CRIM1, CSNK1E, CUX2, DAB2, DGKH, DGKI, DR1, EIF4G1, EIF4G3, EMC2, ENPP5, FGF12, GADD45B, GPM6A, GRM5, HECTD1, HMGN5, HNRNPA2B1, HSP90B1, IAPP, IGF1R, ING1, INTS11, IRF2BP2, KIAA1143, KITLG, LCOR, LHFPL6, MAN1C1, MEF2D, MRPS6, MTERF4, MUL1, NALCN, NCKIPSD, NCOR2, NFASC, NR1H3, NYX, OSBPL2, OSBPL5, PAK1, PBX1, PCDH11X, PHF21A, PHYHIPL, PLXNA1, PNPO, PNRC1, POLK, PTPRT, RANBP1, RASGEF1C, RBM25, RHPN1, RPLP1, RPTOR, RTN4, RUNDC1, RXRB, SARS1, SEC24C, SEMA4D, SEPTIN8, SHANK2, SLC30A9, SLC32A1, SNX13, SOS2, SOX8, SPEG, SPRY1, SRGAP2, STMN1, STRBP, SYNE3, TPCN2, TRARG1, TSSC4, UBA2, UBE2O, UBR7, VASH1, VIP, YLPM1, YPEL5, ZMAT4

Column: elife-85970-supp3.xlsx-Area_X-Unnamed_108; elife-85970-supp4.xlsx-Area_X-Unnamed_108
Genes (72): ABHD12, ADAM10, ADGRB1, ADRA2C, ALKBH5, AP3S2, BANK1, CELA3B, CENPK, CUL4B, CUX2, DNM1, DOK6, EIF4G3, ENPP5, FAM171A1, FCHO1, FGF12, GID8, GRIP2, HS6ST2, HTR2A, IGF1R, LAPTM4A, MAPK4, MCTP2, MEF2D, MTSS1, NAXE, NCKAP1, NEO1, OGT, OSBPL5, PCDH11X, PHF21A, PHYHIPL, PNPO, POLK, PPP4R3B, PRPS1, PTPRS, RANBP1, RBM25, RPLP1, RPS24, RTN4, RYR2, S1PR3, SCD5, SEMA4D, SLC11A1, SLC6A6, SNX17, SOBP, SOX8, SPRY1, SRGAP2, STARD9, STC2, STING1, TBC1D15, TBC1D9, TEF, TENT5A, TRARG1, TRIP12, TRPM3, UBA2, UCHL5, USP53, VIP, ZNF407

Column: elife-85970-supp3.xlsx-Area_X-Unnamed_109; elife-85970-supp4.xlsx-Area_X-Unnamed_109
Genes (58): ACVR2A, ADRB2, ARF3, ATP5ME, CADPS2, CELA3B, CENPK, DNM1, DOK6, ELMOD2, FAM20A, GID8, GINS1, GNAL, GRIP2, HTR2A, ITPR1, MPRIP, MRPS12, NAXE, NCKAP1, NOP10, NPAS3, OPTN, POLR2G, PPP1R1B, PPP1R9A, PPP4R3B, PRRC2B, PTPRS, RGS9, RPL38, RPL39, RPS13, RPS23, RPS24, RPS27, RYR2, S1PR3, SAMD8, SCD5, SLC20A2, SLC6A6, SNX17, STAT1, STC2, SYNE1, TBC1D15, TENT5A, TNFAIP8, TOP1, TRIP12, TRMT6, TRPM3, UBA52, WASF3, YARS1, ZNF407

Column: elife-85970-supp3.xlsx-Area_X-Unnamed_110; elife-85970-supp4.xlsx-Area_X-Unnamed_110
Genes (30): ACVR2A, ARF3, ARHGAP12, ATP5ME, CADPS2, ELMOD2, GNAL, GRIN1, ITPR1, MPPED2, MRPS12, NOP10, OPTN, POLR2G, PPP1R1B, PPP1R9A, RGS9, RPL38, RPL39, RPS13, RPS23, RPS27, SAMD8, SLC35F1, SYNE1, TNFAIP8, TOP1, UBA52, UBXN4, WASF3

Column: elife-85970-supp3.xlsx-Area_X-Unnamed_111; elife-85970-supp4.xlsx-Area_X-Unnamed_111
Genes (8): AMPH, ARID4B, GRIN1, KCNG1, MPPED2, PCDH19, PTMA, UBXN4

Column: elife-85970-supp3.xlsx-Area_X-Unnamed_112; elife-85970-supp4.xlsx-Area_X-Unnamed_112
Genes (6): AMPH, ARID4B, KCNG1, PCDH19, PTMA, PXK

Column: elife-85970-supp3.xlsx-Area_X-Unnamed_113; elife-85970-supp4.xlsx-Area_X-Unnamed_113
Genes (5): ALCAM, CAMK1D, MTMR9, PXK, SETD6

Column: elife-85970-supp3.xlsx-Area_X-Unnamed_114; elife-85970-supp4.xlsx-Area_X-Unnamed_114
Genes (5): ALCAM, CAMK1D, MTMR9, SETD6, SPTBN1
